Gene lists read by software from the paper's tables and supplementary files (Rummagene). Names were converted to human gene symbols, whatever the organism studied; row order is not kept.

Genes (9): SCN8A, ACACA, FOXP1, KEAP1, NDUFB2, KLHL20, BRWD1, RUNX1, RAN
Column: genes-13-00885.nxml--Gene_Symbol
Caption: analysis (has_circ_002178, has_circ_103123) (Figure 1F). The details concerning the selected circRNAs were listed in **Table 2**  Differentially expressed circRNAs that overlapped in all above-described GEO datasetsFOXP1SCN8ANDUFB2BRWD1KLHL20RANACACAKEAP1RPPH1RUNX1

Paper: PMC9141977
